Paper: PMC12274595
Source: Rummagene, which extracts columns of genes from supplementary tables. Genes are given as human symbols even where the study used another organism, and not in the table's order.

Column: 41526_2025_490_MOESM1_ESM.pdf-10-Gene_GSTA1
Genes (27): ADORA2A ADRB2 CACNA1A DHFR EGFR EPHX1 ERBB2 ERBB3 GSTA1 GSTM1 HTR7 KDR MTHFD1 MTHFR MTRR NOS1AP NOS3 NTRK2 PRKCA PRKCB SLC12A3 SLC19A1 SLC31A1 SLC4A1 VDR VEGFA VKORC1

Column: 41526_2025_490_MOESM2_ESM.xlsx-UseThis-p_0_05_filtered_nutr-Gene
Genes (345): ADCY1 ADCY10 ADCY2 ADCY4 ADCY7 ADCY8 ADORA2A ADRB1 ADRB2 ADRB3 ALAD ALDH1A3 ALDH1L2 ALDH7A1 ALPL AMN AMN1 AP1B1 AQP2 ASPH ASPHD2 ATP1A1 ATP6V0A4 ATP7B AVP BDKRB2 BMP6 BSND BTD CACNA1A CACNA1B CACNA1D CACNA1E CACNA1G CACNA1H CAMK4 CASR CCS CCSAP CCSER1 CCSER2 CD38 CFTR CHAT CHRM2 CHRM3 CHRM5 CHRNA7 CHRNE CLDN16 CP CPA1 CPA4 CPAMD8 CPB1 CPD CPE CPEB1 CPEB2 CPEB4 CPED1 CPM CPN2 CPNE2 CPNE3 CPNE4 CPNE5 CPNE6 CPNE8 CPNE9 CPPED1 CPQ CPS1 CPSF1 CPSF4 CPSF4L CPSF7 CPT1A CPT1C CPT2 CPVL CPXM1 CPXM2 CUBN CXCR4 CYP24A1 CYP26B1 CYP27B1 CYP2R1 CYSLTR1 DHFR DRAM2 DRAP1 DRAXIN DRD5 DUOX2 EDNRB EGF EGFL7 EGFR ERBB2 ERBB3 ERBB4 F2R F2RL1 F2RL3 FGF1 FGF2 FGF23 FGFR1 FGFR2 FGFR4 FLAD1 FLT1 FTCD FTCDNL1 FTH1 FTL GCH1 GDNF GGCX GNA15 GNAL GNAQ GNAS GPHN GRIN1 GRIN2A GRIN2B GRIN2D GRM1 GRM5 GSTA1 GSTCD GSTK1 GSTM1 GSTM2 GSTO1 GSTO2 GSTP1 GSTT1 GSTZ1 HAMP HCFC1 HCFC1R1 HEPHL1 HGF HGFAC HLCS HMOX1 HRH2 HTR4 HTR7 ITPK1 ITPR1 ITPR2 KCNJ10 KCNJ2 KCNU1 KDR LMBRD1 LRAT MCOLN1 MCOLN2 MCOLN3 MCU MCUR1 MET MMAA MMAB MMACHC MOCOS MOCS3 MRLN MST1 MST1R MT1G MT1HL1 MT2A MTF1 MTHFD1L MTHFR MTHFS MTHFSD MYLK MYLK2 MYLK3 MYLK4 NFATC1 NFATC4 NMNAT1 NNT NOS1 NOS1AP NOS3 NTRK2 NTRK3 ORAI1 ORAI2 ORAI3 OXTR P2RX1 P2RX4 P2RX6 P2RX7 PANK2 PDGFA PDGFB PDGFRA PDXK PHEX PLCG1 PLCG2 PLN PNPO PPIF PRDX1 PRKCA PRKCB PRKCG PTAFR PTGER3 PTGFR PTGFRN PTH2R PTHLH PTK2B RBP4 RDH11 RDH12 RIC3 RYR2 RYR3 SCN4A SECISBP2 SECISBP2L SEPSECS SLC11A2 SLC12A3 SLC19A1 SLC19A3 SLC22A5 SLC25A19 SLC25A42 SLC2A10 SLC30A1 SLC30A2 SLC30A3 SLC30A4 SLC30A5 SLC30A6 SLC30A7 SLC30A8 SLC30A9 SLC31A1 SLC33A1 SLC34A1 SLC34A2 SLC39A1 SLC39A10 SLC39A13 SLC39A3 SLC39A4 SLC39A5 SLC39A6 SLC39A7 SLC39A8 SLC39A9 SLC40A1 SLC41A1 SLC46A1 SLC4A1 SLC4A4 SLC52A1 SLC52A3 SOD1 SOD2 SOD3 SPRED1 SPRED3 SPRR2A SPRR2G SPRR3 SPRR4 SPRY1 SPRY2 SPRY4 SPRYD4 ST20-MTHFS STEAP3 STIM2 STRA6 TACR2 TBXA2R TCN1 TFAM TFAP2A TFAP2B TFAP2C TFAP2D TFAP2E TFAP4 TFB1M TFB2M TFCP2 TFCP2L1 TFDP1 TFDP2 TFDP3 TFE3 TFEB TFEC TFG TFIP11 TFPI TFPT TFR2 TFRC THAP11 TPCN2 TPK1 TRDN TRPM6 TTPA UBIAD1 VDAC3 VDR VEGFA VEGFB VKORC1 WNT1 WNT10A WNT10B WNT2 WNT2B WNT3 WNT3A WNT5A WNT5B WNT6 WNT7A WNT7B WNT8A WNT8B WNT9B

Column: 41526_2025_490_MOESM2_ESM.xlsx-Calcium-FORPAPER-Gene; 41526_2025_490_MOESM2_ESM.xlsx-Calcium-Gene; 41526_2025_490_MOESM2_ESM.xlsx-Calcium-KEGG_Input_deduplicated_-_no_cell_type; 41526_2025_490_MOESM2_ESM.xlsx-Calcium-Gene_1
Genes (134): ADCY1 ADCY10 ADCY2 ADCY4 ADCY7 ADCY8 ADORA2A ADRB1 ADRB2 ADRB3 ASPH ASPHD2 BDKRB2 CACNA1A CACNA1B CACNA1D CACNA1E CACNA1G CACNA1H CAMK4 CASR CD38 CHRM2 CHRM3 CHRM5 CHRNA7 CXCR4 CYSLTR1 DRD5 EDNRB ERBB2 ERBB3 ERBB4 F2R F2RL1 F2RL3 FGF1 FGF2 FGF23 FGFR1 FGFR2 FGFR4 FLT1 GDNF GNA15 GNAL GNAQ GNAS GRIN1 GRIN2A GRIN2B GRIN2D GRM1 GRM5 HGF HGFAC HRH2 HTR4 HTR7 ITPR1 ITPR2 KDR MCOLN1 MCOLN2 MCOLN3 MCU MCUR1 MET MRLN MST1 MST1R MYLK MYLK2 MYLK3 MYLK4 NFATC1 NFATC4 NOS1 NOS1AP NOS3 NTRK2 NTRK3 ORAI1 ORAI2 ORAI3 OXTR P2RX1 P2RX4 P2RX6 P2RX7 PDGFA PDGFB PDGFRA PLCG1 PLCG2 PLN PPIF PRKCA PRKCB PRKCG PTAFR PTGER3 PTGFR PTGFRN PTH2R PTHLH PTK2B RYR2 RYR3 STIM2 TACR2 TBXA2R TFEB TPCN2 TRDN VDAC3 VDR VEGFA VEGFB WNT1 WNT10A WNT10B WNT2 WNT2B WNT3 WNT3A WNT5A WNT5B WNT6 WNT7A WNT7B WNT8A WNT8B WNT9B

Column: 41526_2025_490_MOESM2_ESM.xlsx-Calcium-Unnamed_13
Genes (7): ASPH CXCR4 MCU PLCG2 PRKCB RYR3 STIM2

Column: 41526_2025_490_MOESM2_ESM.xlsx-Iron-Gene; 41526_2025_490_MOESM2_ESM.xlsx-Iron-ShinyGO_Input_-_no_cell_type
Genes (63): BMP6 CP CPA1 CPA4 CPAMD8 CPB1 CPD CPE CPEB1 CPEB2 CPEB4 CPED1 CPM CPN2 CPNE2 CPNE3 CPNE4 CPNE5 CPNE6 CPNE8 CPNE9 CPPED1 CPQ CPS1 CPSF1 CPSF4 CPSF4L CPSF7 CPT1A CPT1C CPT2 CPVL CPXM1 CPXM2 FTH1 FTL HAMP HEPHL1 SLC11A2 SLC40A1 STEAP3 TFAM TFAP2A TFAP2B TFAP2C TFAP2D TFAP2E TFAP4 TFB1M TFB2M TFCP2 TFCP2L1 TFDP1 TFDP2 TFDP3 TFE3 TFEC TFG TFIP11 TFPI TFPT TFR2 TFRC

Column: 41526_2025_490_MOESM2_ESM.xlsx-Complete_Nutr_-Gene_List-Gene
Genes (479): ABCD4 ADCY1 ADCY10 ADCY2 ADCY4 ADCY7 ADCY8 ADORA2A ADRB1 ADRB2 ADRB3 ALAD ALDH1A3 ALDH1L2 ALDH7A1 ALPI ALPL AMN AMN1 AP1B1 AP1S1 AQP2 ASPH ASPHD1 ASPHD2 ATP1A1 ATP6V0A4 ATP6V1B1 ATP7A ATP7B AVP AVPI1 AVPR1A AVPR1B AVPR2 BCO1 BDKRB2 BMP6 BSND BTD CA2 CACNA1A CACNA1B CACNA1D CACNA1E CACNA1G CACNA1H CACNA1I CACNA1S CAMK4 CBLIF CCS CCSAP CCSER1 CCSER2 CD320 CD38 CFTR CHAT CHKB CHRM2 CHRM3 CHRM5 CHRNA7 CHRNE CLCNKB CLDN10 CLDN16 CLDN19 CNNM2 COASY CP CPA1 CPA2 CPA3 CPA4 CPA5 CPA6 CPAMD8 CPB1 CPB2 CPD CPE CPEB1 CPEB2 CPEB3 CPEB4 CPED1 CPLX1 CPLX2 CPLX3 CPLX4 CPM CPN1 CPN2 CPNE1 CPNE2 CPNE3 CPNE4 CPNE5 CPNE6 CPNE7 CPNE8 CPNE9 CPOX CPPED1 CPQ CPS1 CPSF1 CPSF2 CPSF3 CPSF4 CPSF4L CPSF6 CPSF7 CPT1A CPT1B CPT1C CPT2 CPVL CPXM1 CPXM2 CPZ CUBN CXCR4 CYP11B1 CYP17A1 CYP24A1 CYP26B1 CYP26C1 CYP27B1 CYP2R1 CYSLTR1 DHFR DHFR2 DRAM1 DRAM2 DRAP1 DRAXIN DRD5 DUOX2 EDNRB EGF EGFL6 EGFL7 EGFL8 EGFLAM EGFR EPHX1 ERBB2 ERBB3 ERBB4 F2R F2RL1 F2RL2 F2RL3 FADS1 FGF1 FGF2 FGF23 FGFR1 FGFR2 FGFR4 FLAD1 FLT1 FOLR1 FTCD FTCDNL1 FTH1 FTL FXYD2 FXYD6-FXYD2 GCH1 GDNF GGCX GNA15 GNAL GNAQ GNAS GPHN GRIN1 GRIN2A GRIN2B GRIN2D GRM1 GRM5 GSTA1 GSTA2 GSTA4 GSTCD GSTK1 GSTM1 GSTM2 GSTM3 GSTM4 GSTM5 GSTO1 GSTO2 GSTP1 GSTT1 GSTT2B GSTZ1 HAMP HCFC1 HCFC1R1 HEPHL1 HFE HGF HGFAC HJV HLCS HMOX1 HRH2 HSD11B2 HTR4 HTR7 ITPK1 ITPR1 ITPR2 KCNA4 KCNJ10 KCNJ2 KCNU1 KDR LIAS LMBRD1 LRAT MCOLN1 MCOLN2 MCOLN3 MCU MCUR1 MET MMAA MMAB MMACHC MMADHC MOCOS MOCS1 MOCS2 MOCS3 MRLN MST1 MST1R MT1B MT1E MT1F MT1G MT1H MT1HL1 MT1M MT1X MT2A MTF1 MTHFD1 MTHFD1L MTHFR MTHFS MTHFSD MTRR MYLK MYLK2 MYLK3 MYLK4 NADK2 NADSYN1 NAXD NAXE NFATC1 NFATC4 NMNAT1 NNT NOS1 NOS1AP NOS3 NR3C2 NTRK2 NTRK3 ORAI1 ORAI2 ORAI3 OXTR P2RX1 P2RX4 P2RX6 P2RX7 PANK2 PCBD1 PDGFA PDGFB PDGFRA PDXK PHEX PLCG1 PLCG2 PLN PLPBP PNPO PPCS PPIF PRDX1 PRKCA PRKCB PRKCG PSTPIP1 PTAFR PTGER3 PTGFR PTGFRN PTH PTH1R PTH2R PTHLH PTK2B PTS QDPR RARB RBP3 RBP4 RDH11 RDH12 RDH5 RIC3 RLBP1 RYR2 RYR3 SCN4A SCNN1B SECISBP2 SECISBP2L SEPSECS SLC11A2 SLC12A3 SLC19A1 SLC19A2 SLC19A3 SLC22A5 SLC25A19 SLC25A32 SLC25A42 SLC26A3 SLC2A10 SLC30A1 SLC30A10 SLC30A2 SLC30A3 SLC30A4 SLC30A5 SLC30A6 SLC30A7 SLC30A8 SLC30A9 SLC31A1 SLC33A1 SLC34A1 SLC34A2 SLC34A3 SLC39A1 SLC39A10 SLC39A11 SLC39A13 SLC39A14 SLC39A2 SLC39A3 SLC39A4 SLC39A5 SLC39A6 SLC39A7 SLC39A8 SLC39A9 SLC40A1 SLC41A1 SLC46A1 SLC4A1 SLC4A4 SLC52A1 SLC52A2 SLC52A3 SLC5A6 SLC5A7 SOD1 SOD2 SOD3 SPR SPRED1 SPRED2 SPRED3 SPRN SPRR1A SPRR1B SPRR2A SPRR2D SPRR2G SPRR3 SPRR4 SPRTN SPRY1 SPRY2 SPRY3 SPRY4 SPRYD3 SPRYD4 SPRYD7 ST20-MTHFS STEAP3 STIM2 STRA6 TACR2 TBXA2R TCN1 TCN2 TF TFAM TFAP2A TFAP2B TFAP2C TFAP2D TFAP2E TFAP4 TFB1M TFB2M TFCP2 TFCP2L1 TFDP1 TFDP2 TFDP3 TFE3 TFEB TFEC TFF1 TFF2 TFF3 TFG TFIP11 TFPI TFPI2 TFPT TFR2 TFRC TGFA THAP11 TMPRSS6 TNFRSF11A TNFRSF11B TNFSF11 TPCN2 TPK1 TRDN TRPM6 TRPM7 TTPA TTPAL UBIAD1 VDAC3 VDR VEGFA VEGFB VKORC1 VKORC1L1 WNT1 WNT10A WNT10B WNT11 WNT16 WNT2 WNT2B WNT3 WNT3A WNT4 WNT5A WNT5B WNT6 WNT7A WNT7B WNT8A WNT8B WNT9A WNT9B ZNF143
